Paper: PMC6890692
Gene lists read by software from the paper's tables and supplementary files (Rummagene). Names were converted to human gene symbols, whatever the organism studied; row order is not kept.

Column: 41598_2019_54208_MOESM1_ESM.doc-0-Gene
Caption: human genome assembly in a paired-end (2 × 75 bp) mode (see Supplementary Table **S2**)  Supplementary information
Genes (7): GAPDH, IL10, IL18, IL2, IL24, RNASE1, RNASE6
